Paper: PMC8281651
Source: Rummagene, which extracts columns of genes from supplementary tables. Genes are given as human symbols even where the study used another organism, and not in the table's order.

Column: 13073_2021_931_MOESM1_ESM.xlsx-Table_S2-Table_S2_List_of_biomarkers_included_in_MCP-counter
Caption: sites detected by positron emission tomography (PET) scan when present, shown in Additional file **1**  Additional file 1: Table S1. Clinical annotations of MPM patients. Table S2. List of biomarkers included in MCP-counter. Table S3. Variants with structural consequences in genes and variants in the TERT promoter. A Germline mutations identified by whole exome sequencing. B Variants correspondence between sequencing methods. C Somatic variants with structural consequences in genes and variants in the TERT promoter identified by whole exome sequencing. D Variants with structural consequences in genes and variants in the TERT promoter identified by DNA targeted sequencing. E DNA targeted sequencing of multiple sections of the T227LE fresh tumor sample used to generate the MPM_83 primary cell line. Table S4. Clonality of the protein-altering somatic variants detected by whole exome sequencing. A Cancer cell fraction (CCF) values of protein-altering variants. B Clonality per patient based on protein-altering variants. C Cancer cell fraction (CCF) values of copy number variations (CNV) based on FACET analysis. D Clonality per patient based on FACET analysis. Table S5. Fusion transcripts identified by RNA-seq. Table S6. Pathway dysregulation between paired tumor samples. A Differentially expressed protein coding genes between paired tumor samples. B Pathways dysregulated between paired tumor samples in the GeneOntology Biological Process non-redundant database. C Pathways dysregulated between paired tumor samples in the KEGG database. D Pathways dysregulated between paired tumor samples in the Reactome database. E Pathways analysis using single sample Gene Set Enrichment Analysis (ssGSEA) in the GeneOntology Biological Process, KEGG and Reactome databases. Table S7. Epigenetic dysregulation between paired tumor samples. A Differentially methylated CpG between paired tumor samples. B Pathways dysregulated between paired tumor samples based on differentially expressed protein coding genes associated with differentially methylated CpG in the GeneOntology Biological Process non-redundant, KEGG and Reactome databases
Genes (62): PAMR1, CXCR2, ROBO4, EMCN, CD6, FCGR3B, TIE1, CD8B, KIR3DL1, CD3G, TRAT1, SIRPG, ESAM, CR2, SH2D1B, CLEC14A, FCRL2, PTGDR, BMX, MMRN1, PALMD, PAX5, ADGRL4, CD1B, KIR2DL4, RASSF4, CD1A, ICOS, GNLY, CEACAM3, VWF, THEMIS, STEAP4, DIPK2B, CSF1R, KLRD1, SHE, CD160, FGFBP2, CD5, NCR1, CLEC10A, CD1E, MS4A1, FAM124B, ADAP2, KIR2DL3, CA4, MYCT1, CD79A, CD8A, CD28, BCL6B, CDH5, FPR3, CTLA4, CD3D, DCN, CXCR1, MMRN2, CD19, ACVRL1

Column: 13073_2021_931_MOESM1_ESM.xlsx-Table_S3A-Unnamed_3
Genes (76): EP300, PICALM, MAFB, NUTM1, TCL1A, NCOR2, CDK12, MYH11, CDK6, AFF3, PRDM16, RAP1GDS1, SALL4, HERPUD1, ATR, RAD21, TET1, PTPRC, BRD4, MTOR, NRG1, GRIN2A, ATM, PTCH1, DAXX, CHEK2, POLE, PTPRB, TAL1, FANCA, FOXL2, ITK, AFF4, IDH2, KMT2D, AR, FANCG, NIN, FAS, PTPN13, PREX2, SDHA, FSTL3, JAK1, ERCC3, CANT1, BUB1B, LIFR, EGFR, RANBP2, AXIN2, RSPO2, ATRX, CUX1, RB1, WWTR1, TSHR, CBL, CDH1, PCM1, PALB2, BCL11A, MLLT1, KMT2C, FBXO11, KAT6B, ZMYM2, MITF, ZFHX3, MLLT3, LMNA, CACNA1D, WRN, JAK2, LATS2, FAT4

Column: 13073_2021_931_MOESM1_ESM.xlsx-Table_S3B-Unnamed_1
Genes (24): CTNNB1, TP53, TNFRSF14, POLE, FOXA1, AFF1, ZBTB16, PSIP1, PTPRT, NFIB, ERC1, NSD1, APC, TERT, ARID2, CARD11, FAT1, SETD2, RHOA, PPFIBP1, BAP1, AXIN2, TBX3, NF2

Column: 13073_2021_931_MOESM1_ESM.xlsx-Table_S3C-Unnamed_3; 13073_2021_931_MOESM1_ESM.xlsx-Table_S4A-Unnamed_2
Genes (330): OR8H2, IRF2BP2, RUBCN, PHB2, ZSWIM8, DMBT1, SYVN1, PES1, FOXA1, RAPSN, TRIM64B, CRLF1, GRIN1, PGBD5, SACM1L, RAB41, ACAN, PIGM, ZPBP, CXCR1, LRRC8A, ZBTB16, AVL9, KDM1A, SCPEP1, SNX19, COL6A3, RAP1GAP2, ZNF420, KLK1, JAG2, MTCL2, RHOT1, IGSF11, RHOA, MRPL2, SPTA1, EIF5A, PTPN14, G6PC1, CFAP410, ZKSCAN3, ETV4, MYOM1, TFRC, UTP25, PAOX, MS4A14, UNC80, ERC1, SLC5A10, BAIAP3, CDK20, TEDDM1, SYNPO2, FAM135B, PARG, N4BP1, PTH1R, MAP3K5, USF3, NBEAL2, NSDHL, PCLO, TNFRSF14, KDM7A, CAMKMT, TDG, PPFIBP1, ELP3, WTAP, BAP1, TGFBI, XPNPEP1, SSTR3, MYL1, PRKCB, NOSTRIN, PDE1B, RUSF1, SLC5A1, ROCK1, AFF1, ITGA2B, RP1, ZNF469, PLPBP, SEMA4D, TMEM8B, FAM81A, TCERG1L, POM121, CDH19, EDEM3, RYR3, ARID2, OR2M4, EOMES, AMIGO2, LRRC25, ELMOD3, SCAF1, LAMA3, SYNCRIP, PCDH11X, RNF224, DSP, ODF2, IFNLR1, TAF4B, ULK1, ATE1, TYW1B, BZW2, TLE6, RNASEH2C, CSMD2, PLK5, SPAG6, MNT, ABCC11, SLC12A6, DYNC2I2, HEG1, COL4A4, GOLGA8J, CARD11, SDK1, AMACR, TJP1, DNAJB9, EFHB, OR5H1, CHAD, ENPP3, GMCL1, SSH1, ATP8B2, B4GALNT2, TTN, PSMC6, ADAT3, DOCK5, MUC5AC, SLC3A2, HCN2, DBX1, TPBGL, ABCA12, GOT2, KRT27, FASTK, FOXJ3, RTN4RL1, PDGFC, SLC52A3, COL16A1, GRIK5, SETBP1, HEPACAM, TENM2, CARNS1, CCN6, TBX3, INSRR, DCAF4L2, GADD45GIP1, FKBP11, CD164, MEPE, PLEKHH3, USP11, BDKRB2, COL21A1, CTNNB1, PRDM10, STX11, SAV1, EPN1, DDX24, MLC1, ZBTB7A, ZDHHC4, EVPL, RDM1, BDP1, PRR14L, TSHZ1, HRC, WDR97, POLD3, MEFV, MYO15B, POLR2D, NF2, KANK4, TMEM132C, MRTFA, SYNE2, NEFM, MMRN1, NUP153, ZNF559, RASSF7, ABCC3, PSIP1, GTPBP8, EYS, SSUH2, AP1B1, WNK4, LRP4, AFM, EMX1, PCDHA2, ZNF483, PPFIA2, PCYOX1, TERT, SIGLEC12, TEX10, CACNA1C, PCDHGA4, FBXO6, NOX5, SUGP2, SYT9, BRPF3, FBLN7, MAB21L3, POFUT4, TOMM70, ARHGAP29, RXFP3, LYAR, KCNJ3, LGALS2, MAP3K19, ENOX2, OLFM1, MEF2D, S1PR4, APC, GPATCH2, RNF148, SORL1, LRRC43, KATNIP, JAKMIP3, ZNF648, THSD7A, COL8A1, TP53TG5, ARHGAP36, TRPM7, STK31, NFIB, NCAM1, ATG2A, DENND4A, XKR6, DUSP10, CIROZ, SRRM2, RFPL1, P3H2, COMP, SGCA, ZNF26, MAP3K14, POLI, ENDOV, LRRK2, ZFR2, DYRK1A, FAM227B, DNAH2, SETD2, LYPLA2, MYO3B, GP2, SH3TC1, DCAF6, PTPRT, SELENOV, GTPBP1, EIF4G1, N4BP2L2, CACNB1, LCE6A, GDE1, DHX38, OR8J3, JADE3, ATP10D, FRMPD3, MUC2, DISP1, CNNM2, PLXNB1, GFOD2, NR2F1, DNAH8, OR5L1, C1S, NSD1, ZGRF1, FLG, ZNF665, ANTXRL, CENPF, PIK3C2A, UGT2A3, ITFG1, FAT1, SBNO1, IQGAP2, PRM2, DMD, AXIN2, COL6A5, OBSCN, POLE, ASAH2, ZNF208, TP53, NEMP2, GEMIN5, SMCO2, POMT2

Column: 13073_2021_931_MOESM1_ESM.xlsx-Table_S3D-Unnamed_3
Genes (8): CDKN2A, NF2, CTNNB1, SETD2, ARID2, BAP1, TP53, TERT

Column: 13073_2021_931_MOESM1_ESM.xlsx-Table_S5-Unnamed_4
Genes (18): GREB1L, CSDE1, CYBRD1, PPP4R2, RAI1, FCHSD2, FAF1, TFG, SUSD1, MOB3A, MBNL1, FHIP1A, KDM6A, TIMMDC1, ZMYND11, CD55, SH3GL2, SUCO

Column: 13073_2021_931_MOESM1_ESM.xlsx-Table_S5-Unnamed_7
Genes (20): GTF2E2, AGBL4, ARAP1, HAUS6, COX17, CACNA1E, DIAPH2, DIP2C, ECPAS, ADGRG7, RAI1, TMEM98, ZNF354C, MND1, DYNC1I2, ANGPTL4, SSBP2, PDE1A, NCKAP1L, STK11
